Paper: PMC11814125
Source: Rummagene, which extracts columns of genes from supplementary tables. Genes are given as human symbols even where the study used another organism, and not in the table's order.

Column: 41541_2025_1086_MOESM3_ESM.xlsx-Sheet1-Table_S3
Genes (9): CCL2, CCL4, CXCL10, IL10, IL17A, IL2, IL4, IL5, IL6
